Paper: PMC8252845 (part 5 of 57)
Gene lists read by software from the paper's tables and supplementary files (Rummagene). Names were converted to human gene symbols, whatever the organism studied; row order is not kept.

Column: mmc5.xlsx-TotalGO-Unnamed_22
Caption: Multimedia component 5
Genes (980): TGFA, HNRNPD, EP300, PIKFYVE, TNFRSF11A, CBX4, NR4A3, PTK2B, IL13, BIK, TRIB3, RPS6KA4, SMARCC1, PDIA3, RPTOR, FGFR2, ILK, IL6R, PLXNC1, FCGR2B, PAK4, SMO, NTRK2, NRP2, KDM5B, NFKBIA, CCL5, DLC1, REST, MAF, SNAI1, ATAD2, CHRM1, VLDLR, COPS5, PKN2, BUB1, MTOR, KEAP1, CBL, USP13, MMP9, GPC3, DR1, HOXC13, BECN1, ULK1, PTGER4, RORA, TBXT, SDCBP, ERCC8, RAB11FIP2, CHGA, CPT1A, ADCY6, CAMK2G, MNT, INSIG1, LDLR, AKT2, SOX9, ADAMTS6, DICER1, SELE, DAPK3, TNFSF12, DUSP2, TGFB3, AMOT, CYLD, CYP19A1, DLL1, ELMO2, ABL1, MEN1, TAF10, SKI, TFAM, GSR, BAMBI, NR1H4, EGFR, TRAF4, PGR, CERS2, RASA1, ANO1, POR, RAC1, MARCKS, TAB1, FURIN, APOB, VHL, MCL1, PARD6A, UBE2I, COMMD1, ZEB1, FKBP1B, PIK3C2B, COL4A1, IRS1, ATG4B, CCND3, CPEB4, FBN2, HSPA1B, KLF2, DNMT3A, SPI1, ABL2, DDIT4, SIAH1, SRF, POMC, CCDC88A, BNIP3L, FGF2, FZD7, CSF1, BTG1, HDAC4, NR1I2, PIK3CA, KAT2B, ITGA5, VAMP2, PTPRF, BGLAP, NPAT, KIT, ARPC3, EYA1, IGF2BP2, RDX, SPRY4, E2F2, STAT1, PRKAA1, ZAP70, POLD1, PTHLH, PTGS2, GPS1, PTPRD, INHBB, AMFR, FOXO3, BRCA1, JUNB, PPP2R1B, PLAT, MAP3K8, ESR2, MIF, SLC5A5, HMGCR, SATB1, NBN, TSG101, ELAVL1, GJA1, IFNB1, FASLG, SKP2, LTF, EIF3J, HMGA2, MYH2, MAGI2, FOXP1, STAT3, NF1, SP7, CCNE1, HMGXB4, PRKCB, RASSF1, APC, CCL1, ABCA1, MCAM, MGMT, ABCG2, ARID1A, MSH2, NAMPT, PEBP1, CBX7, RDH10, SYT1, CXCL12, STOML2, BIRC5, PKNOX1, EI24, HMGB1, XPA, SPRY2, DMD, TNF, ATG7, AXL, PPP1R10, ERBB2, PIK3R2, CRTC1, STX1A, EEF1A2, SPHK1, SMAD1, FOXO4, CCL20, TGIF2, MAP3K5, COL5A2, BTRC, CLU, RASGRP1, FGFRL1, RHOC, FASN, STAT5A, NLN, AGTR1, SOX4, ACSL4, CAMK2D, PAK2, DAPK1, EIF2S3, HDAC8, TNS1, CLOCK, ATP5F1B, TNFSF10, MDM2, RUNX3, PIK3R1, CCNE2, KDM6B, PEA15, ADAM10, MLH1, TRIM71, GDNF, PLS1, COL1A2, S100A9, FOXC1, SOCS3, BASP1, SDC4, NOD2, GPD1L, SYK, MMP1, MYD88, CEACAM6, TNFRSF12A, HDAC9, JAK1, WNT4, BSG, CDC25A, PDGFRA, ACVR1, KCNH2, CLTC, HES1, DKK1, SLIT3, GLI1, SALL4, RNF123, ICAM1, IRS2, TERT, LGALS9, CLDN18, ZFP42, ETV1, TUSC2, ESRRA, ESR1, BMAL1, HNRNPU, TGFBR3, BCL2L1, SFRP1, SOX6, WNT3A, DNAJA4, PSMD10, TSPYL2, ITGB1, TTK, ENG, COL5A1, FGF8, SPP1, MAP4K3, SAPCD2, SERPINE1, TMEM64, JMY, CASP3, MEF2A, CHEK1, ULBP2, FGF7, PIAS3, CCL2, TRIM68, MECOM, ROBO1, TRAF6, PMEPA1, RAB27A, TWIST1, PLAU, FMR1, CAB39, CPD, MMP11, FLOT1, NR1H3, RET, APOC3, RICTOR, TAB2, BCL2L10, HSPA8, VPS18, FAS, MRE11, IRF1, NKX3-1, TBX21, CCNB1, ANK2, NOTCH1, CTNNBIP1, CXCL2, AXIN2, RAB12, DNMT1, TWF1, ACVR1C, SLC1A2, STK11, PRMT5, RTN4, P2RX5, SNX6, FGG, PPIF, CD274, GRB2, IKBKB, SNCA, KIF23, NOTCH3, CHUK, DKK2, ARL5A, DUSP1, SMAD7, PLAG1, KRAS, SOCS4, PRKDC, SLC31A1, TAB3, FGFR3, FOXP3, SMAD4, DOCK4, MZF1, OTUB1, RCOR1, NCOA1, IGF1, YY1, LRIG1, NLRC5, GRB10, HDAC2, CBLB, EGLN1, SRCIN1, CDKN2C, PTK2, HOXB5, ERBB3, AGO4, NR5A2, GREM1, RBL2, CXCL8, HIF1AN, ARNT, CCL22, CAV1, SMAD5, N4BP1, JARID2, MAP2K1, LAMC2, S100A8, HTR1B, IMPA1, PRKD1, ARHGEF2, ITPR1, SHANK2, WNT7A, SMAD2, IKBKE, NKD1, EIF4G1, CXCR4, NTRK3, SFRP4, CRKL, STMN1, ANG, NUMB, BMPR1B, EIF2S1, POU4F2, NR2E1, TFRC, SLCO1B1, PTCH1, PCGF2, GOLT1B, RAN, IL25, SLC6A3, KDR, LGR4, TJP1, CDK4, CDKN2A, SOD2, TFPI, PRKAR1A, CYC1, LPL, PADI2, TLR2, RAD50, DOCK7, RAP2A, PTP4A1, PRDX1, UCP2, CACNA1C, HLA-G, BMP7, TSHZ3, DAB2, PCNA, UBA7, FADD, COL10A1, GDF5, E2F3, SMURF1, PROX1, BMP2, PPARG, DUSP10, MYC, ID2, RERE, BID, ING4, SNAP25, NPC1, IRF9, RBFOX2, CTNNB1, TGFB2, TGFBR2, ITGA9, RNASEL, YOD1, TET2, PDCD10, CARM1, MYB, PRKCD, HMOX1, VIM, BAX, FBN1, BCL9, BCL2, RPS6KB1, LZTS1, RELA, FGB, RXRA, DRD1, ARID3A, WWP1, RCAN1, SPARC, GMNN, MAD2L1, RAB10, ARIH2, THRB, TCL1A, PPM1A, ATG12, ANLN, TBC1D14, DNAJC27, TGFBR1, GNAI1, TCF7L1, TACSTD2, SPAG9, PIK3C2A, HIF1A, INPP5F, TBK1, ID1, CSF1R, KCNH1, BIRC7, TLR7, PAK1, ANK3, RHOB, DPYSL2, MAP4K4, STUB1, COL1A1, SHC1, TLR4, PLK1, BCL6, RGS2, LOXL2, SNAI2, SOX2, TGFB1, BTG2, FOXO1, TNFAIP1, HPGD, FGA, MSH6, FOXN3, RAB13, IL17A, ZNRF3, CCNL1, RRAS, CD68, TET1, MAP3K7, ATG5, FOXE1, IGF2, FOXG1, SOD1, PIK3CG, GATA3, AURKB, STK40, SOCS2, HDAC1, NR3C1, KRT5, PAX8, CDC34, PRKG1, EZH2, ARL2, IL11, VEGFC, THBS1, LAMC1, TICAM2, LGALS1, CDH2, ARHGAP5, HDAC6, CDK6, PIK3CD, ANXA2, DYRK2, NCAN, MFN2, RIN2, RAB5A, SCARB1, RUNX1, BMP1, GRSF1, CD93, CDK1, MAPK7, CCR1, MALT1, HELLS, HMGB2, CD151, TBPL1, PRDM1, JUN, SFRP2, GNA13, PSME3, G6PC1, SIX2, CCND2, RAB5B, BMPR1A, ERN1, CDK16, SETDB1, INPP5J, FOS, SLC11A2, GSK3B, NR4A2, E2F1, PKD2, PLOD3, IQGAP1, RAB1A, XBP1, CTBP1, PSMA3, CDKN1B, DAXX, FOXA1, CCL7, RAD51, PRKCE, JAG1, APOA5, RAPGEF2, PPP2R5E, APOE, CIT, S1PR1, NKIRAS2, ERBIN, SYCP1, MMP14, DOCK1, TLR3, PXDN, DERL1, KLHL20, UBQLN1, AHR, NCOA3, IMPDH1, MEF2D, SREBF1, MLEC, TGIF1, SAMHD1, TCF3, WNT10A, CARD10, PATZ1, LRP6, APP, HK2, PDGFB, PPARA, DOCK5, ATR, IGFBP5, SEMA4D, CDK2, IL33R, ARID2, TCF21, JAK2, H2AX, XRCC5, CD8A, USF2, ADAMTS9, UGT2B15, TP53INP1, FUT8, RAB1B, MYL9, PICALM, GABARAPL1, PDLIM7, HRAS, SET, NRAS, IGFBP2, CDH5, IL18, PCBP2, CTHRC1, SOCS6, BCL10, ECM1, KMT5A, TFAP2A, ERBB4, PTPRO, ASF1B, PTPN11, CCR6, MMP15, CADM1, PPM1D, CASP8, ATM, IFNG, CXCL10, EDN1, IL10RA, EGLN3, ADRB1, ACLY, ACTB, L1CAM, CDKN1A, MTUS1, NOX4, P4HB, BNIP3, COL3A1, CENPF, IL6, YAP1, BRCA2, PKD1, NDST1, TLE4, ZNRD2, BTK, KDM2A, FZD5, MET, PPARGC1A, RBBP4, MEIS1, PIAS1, TRAF2, IDH1, BCL2L2, HOXA1, ARHGAP26, FGFR1, TXNIP, MECP2, PDE4B, IRF4, PPP1CC, DAPK2, MAP2K3, MAPK3, DYRK1A, PRKACB, BBC3, GADD45A, CASP7, EXOSC2, JCHAIN, NCOR2, IL10, XRCC2, MAP3K14, HOXA7, TNFSF11, TFPI2, GAPDH, CCND1, MDM4, TIAM1, SERPINH1, AKT1, RB1, GPM6B, CDC42, TNIP2, IFNGR1, ZFP36, PIK3CB, IGF1R, CXCR6, JAK3, CYP2J2, AGO1, MBD2, HNF4A, ANAPC1, MITF, EED, PDGFRB, SRR, ACTG1, FLI1, MCM3, EGF, LRIF1, KLF4, NFKB1, CREB1, BMP6, POU5F1, UBR5, SUZ12, MAPK14, RYR3, BRMS1, HAS2, PON1, PTEN, IL4, ATG9A, PURA, NID1, VPS35L, CYBB, SMC1A, NODAL, EGR2, JUND, MMP2, WT1, DGUOK, FBXO31, SUFU, LEF1, BMPR2, MEF2C, SIRT1, TGFBI, NFKBIB, GRIA2, PTPN2, BCL2L11, STC2, LOXL4, LIF, CACNB3, CD226, MAP3K10, ACSL1, MEOX2, SOCS1, LOX, INPP5D, PPIB, TERF1, TNFSF13B, HDGF, SP1, IL12A, VEGFA, FBXW7, SSRP1, ACTR2, GLI3, TOPORS, CYP7A1, NCSTN, MAP2K7, TNFRSF10B, CD276, POLE3, TNFAIP3, MT-CO2, ITGB8, IGF2BP1, DDR1, VAV3, ATF4, LEFTY1, TP53, RAP1B, CSNK1A1, LIMK1, PALS1, CYP8B1, IL1B, ARHGAP12, DOCK3, PTPN1, PPP1R13B, ARHGDIB, ZEB2, RHOA, QKI, PDCD4, EPHA2, SERPINI1, DLL4, CCNT2, RHEB, VCL, NOTCH2, MYH9, STAT6, TFF1, GNAI2, FEN1, SETD2, ROCK1, STAT5B, PROS1, TRIP13, RAD21, PSAP, UBE2N, NOS3, SRC, KSR1, LIN28A, COL5A3, POSTN, RAB24, IFNAR1, MMP3, DIMT1, ANXA1, TNK2, CASR, WNT1, RAF1, CPEB2, TP73, WWC1, CDH1, RHOBTB1, PAM, E2F5, CNR1, MAPK1, PAX6, PDHA1, NANOG, SPRY1, LRP1, WASF3, ADAR, CARD11, RAD52, KLB, TRPS1, LAMTOR5, CEBPB, SIRT2, SMAD3, AKT3, PIK3R3, GATA6, TIMP1, PSMD9, HECW2, TIMP2, MYLIP, AGO2, PHC2, PBX3, VPS4B, HOXA5, PRKCZ, DTL

Column: mmc5.xlsx-TotalGO-Unnamed_23
Caption: Multimedia component 5
Genes (978): LIN7C, MGMT, IRAK1, CLDN18, TLR3, IGFBP5, GIT1, DTL, NR1H4, HDAC1, TAB2, ATF6, RAC1, NANOG, FGFR2, GLI3, RAB23, PSMG1, PARD6A, FGF7, FOXC1, ATF3, HAL, TCF3, TSG101, UBE2N, MFN2, ITCH, TERF1, CHD4, HIF3A, TP53BP2, FAF1, RPS7, PPP2R1B, FXN, SSX2IP, SOD3, TCF21, FADD, RAB1A, STC2, ECM1, ICOSLG, TFEB, PRKCE, SNCA, BACE1, RASA1, PRDM1, MCM8, MTDH, CCNB1, FBXW7, NODAL, IGF2BP1, TF, VCL, SFRP2, CXCL5, HK2, CCL5, NOTCH2, SDC4, KSR1, NTRK3, MMP2, PPARA, NOTCH3, UBE2I, KCNH2, FOXM1, POLE3, TIAM1, MALT1, IRF4, RHOB, GNAI3, MYC, GSK3B, RUNX1, WNT3A, BUB1, ESR2, BIK, SPAG9, UCP2, TTK, PAX6, CYC1, FGFR3, ABCG2, BMP7, CCNE1, SH2B1, IRF2, TNFSF11, CEACAM6, SND1, ARL5A, EIF4A1, SIRT2, LEFTY2, CHGA, RAB24, DDIT4, PER1, HES1, VAV3, IL10RA, ATG9A, COL3A1, SYK, CTNNB1, MAP4K4, PTCH1, LDHB, FASLG, MAP4K3, LIN28A, RTN4, FURIN, IGF2BP2, CTNNBIP1, RAD23B, SDC1, CYP11B2, ACKR3, FOSL1, VEGFC, CSF1, IRS1, OXTR, PDGFB, TACSTD2, STAT3, TNFSF10, RRAS2, UBQLN1, BTG1, NOS3, BCL2L10, FMR1, NAA10, PIK3C2A, RBBP8, BIRC7, ID2, RB1, IFNAR1, SFRP1, JAK1, CCN1, PTGS2, MTUS1, METTL3, PRKCH, MYL9, CRKL, BDNF, MAP3K7, PIK3R2, MTSS1, IGF1, SRC, MEF2A, GNAI2, KDM5B, PIK3R1, RAB11FIP1, ATXN1, CDK6, INPP5J, FZD5, RAPGEF2, PSMD10, NR2E1, CASP3, IQGAP1, MEF2D, HOXA7, S100A9, DNMT3B, IKBKB, MET, ARNT, PTPN1, PHLPP2, SKI, GSTP1, FZD3, DEFB1, PDCD4, SMARCA4, TACC1, ACTR2, CLOCK, TOPORS, HNRNPU, QKI, YBX1, SPHK1, IL4, SLC2A1, SNAI1, CSF1R, PLXNC1, SALL4, TGFB3, DLL4, CAPNS1, ADAM10, ETS1, PCNA, CASR, TAF10, STAT6, RPS6KB1, MYBL1, PPIB, ACLY, AHR, CADM1, VPS18, IL18, DND1, FZD6, CDH1, CD24, TLR4, RASAL2, EGLN3, GMNN, SMC1A, CBX7, PDE4B, LRIF1, MAZ, FCGR2B, JAG1, BCL11A, GFRA3, IL33R, FOXF2, NCKAP1, SRCIN1, WNT1, LGALS9, CDK1, CBLB, ENG, NCOA3, ERCC8, ESRRA, IL11, IFI27, AGTR1, SMO, ATG7, PRKAB1, RAP2A, ERBB3, ITGA9, BMPR2, PRKACB, NARS1, FGA, EIF2S1, EGF, LGALS1, JAK2, IGFBP3, BCL6, ADCY9, COL1A2, AKT3, GDNF, MZF1, BTRC, NR5A2, PPP1R13B, G6PC1, PKD2, FBN2, PBX1, CARM1, MAPK13, CTHRC1, FSCN1, HMGCR, VPS4B, IFNG, BMPR1A, MTA1, TGFBR1, NOX4, MN1, RASGRP1, DOCK1, PDGFRB, YES1, JARID2, NPEPL1, CYBB, NF1, N4BP1, CTCF, MAPK14, DICER1, DUSP2, CD44, NFKBIB, MICA, CPT1A, GRM7, BTK, SYT1, TRAF2, DAPK3, ARID4B, FRZB, PIK3CA, DYRK2, EGR2, KCNN4, TAB1, RGS2, GATA6, GLUL, NOTCH1, FBXO31, APOA5, LOXL2, NR3C1, SIRT6, SEMA4D, TNFSF12, ARPC3, CDH2, ZFYVE9, HOXB7, TRAF6, RXRA, OTUD7B, COL1A1, TNFRSF11A, KEAP1, NFAT5, TBPL1, ADRB1, CCNA1, KIT, CCND2, ADAMTS9, WNT10A, MTA2, PSIP1, APP, CASP8, PTPRF, TGFBR3, DKK1, EEF1A2, MMP7, PPP1CC, YWHAZ, MLEC, HMGB1, HDAC4, E2F3, AXL, H2AX, ATP5F1B, PIK3R3, RYR3, MGST2, LIMK1, RAB5A, NKIRAS2, RBP2, SH3GL2, ADAR, RBL1, DNMT1, CD93, NTRK2, EFEMP2, DKK2, SMAD4, EEF2K, PRKAA1, SOD2, PTX3, ACVR1, RAB10, ICAM1, TNFRSF10B, ERBB4, FBN1, APOE, CDKN2A, RHOC, HELLS, TFRC, PICALM, TXN2, CENPF, MYLIP, CTNND1, SLC1A2, HIF1A, CDC25A, SLC2A4, TSPYL2, RBBP4, EN2, PTPRO, KDM3A, TP53INP1, PIM3, BCAR1, SHC1, RARB, STX1A, COMMD1, CLDN1, TPM1, CPEB1, VEGFA, HTR2C, ID1, SNX19, SMURF1, MAFB, ITGB1, CXCR2, MAPK3, CYLD, LGR4, ROCK1, USF2, IFT88, CACNB3, POU5F1, SRR, KIF23, TGFBR2, SLC6A3, ACSL4, CDK4, CERS2, PIK3CD, MTOR, HDAC2, APC, HNF4A, KAT2B, GPC5, PGRMC1, MAPK8, RAD50, CDC42, MECP2, CDH5, EYA1, JPH2, MIF, SETD2, CACNA1C, GAPDH, ETS2, RRAS, TNFSF13, CCR1, CDKN1B, NR4A3, PIKFYVE, AGO4, CREB1, CCL1, SPRY1, SP1, HMGA1, ABCA1, PKN2, SLITRK1, FGF8, BSG, CEBPB, STAT1, CLTC, SREBF1, XBP1, TYMS, CEMIP, GNAI1, NRP2, BRD7, CDKN2B, DKK3, CCNA2, BBC3, SMAD2, MEIS1, SELE, ARHGAP26, ATM, NLRC5, HOXA5, RAF1, HDAC9, ATF4, JUND, FKBP1B, CXCL10, PPM1D, ERN1, S1PR1, TBXA2R, IRF1, AMOT, MAGI2, ACVR1C, DUSP10, NBN, DLC1, MAP3K14, FOS, EZH2, TNFAIP3, SOX4, PSMA3, RAD51, TP63, RAB14, RCOR1, HOXB3, LAMP1, WNK1, DUSP1, BAX, ITGA5, CLU, LRP6, IRF7, KLHL20, NOD2, PMEPA1, KLF4, IL13, ACTB, ELMO2, CCNT2, MYD88, BTG2, GJA1, RAB5B, ZFP36, TGFB2, DCUN1D2, TNKS2, RUNX2, COXFA4, SRF, ITGA11, LHCGR, CASP8AP2, RERE, TNFAIP1, DAXX, NCAN, CAMK2D, TNFRSF12A, GPNMB, GLI1, APOC3, CDKN1A, LAMC1, CORO1A, NDST1, CTBP1, CDKN2C, RDX, TCF7, EPHA2, ITGB3, MRPS27, CARD10, ARID1A, TRAF4, TRIB3, ZFPM2, HRAS, HNRNPK, BNIP2, STUB1, ISCU, FAS, IL1B, PCK1, BRCA2, PRDX3, GNA13, PDGFA, PRKCB, FOXN3, MNT, RORA, IFNB1, PAK2, GPD1L, MYCN, RBFOX2, PTPN9, PAM, ABL1, WT1, HMGXB4, VHL, BMP6, TNFSF13B, RAP1B, NCAM1, NCOR1, HSPA4, EGFR, DNM1L, CD40, RHEB, PLAUR, PTP4A3, POU4F2, PEA15, DRD1, PPARG, THBS1, PROS1, HMGA2, POSTN, KCNH1, TACC3, TGFB1, MAP3K5, CEP41, MSH6, OTUB1, DAB2, PRMT5, PDIA3, XIAP, BCL10, PRKG1, SIX2, LDLR, TRPS1, ERBB2, SLC5A5, PRKD1, HMGB2, SOCS4, VLDLR, ADCY6, AKT1, PGR, CYP7A1, PPP1R10, PAK1, PSAP, SPI1, BECN1, LLGL1, EPAS1, EDN1, BNIP3, CCND1, EFNA3, KDR, CCL2, MDM2, GOLT1B, HECW2, KLB, CAV1, TGFA, USP18, USP13, RHOA, BCL2, SNAP25, MRPL18, MAP2K3, MRE11, TICAM1, SOD1, KLF2, TRIM71, PDGFRA, CBL, TERT, POMC, IL25, PROX1, ELF5, VPS35L, PTEN, RPS6KA4, PSME3, AR, LEFTY1, NFKBIA, MMP9, RET, FGF2, SPARC, ARID3A, CAPRIN1, SATB1, SET, FOXA1, PRKCZ, MSH3, CARD11, MSH2, COTL1, REST, DHX40, LIF, ESR1, WWP1, IL12A, KDM6B, ITPR1, YY1, SLC11A2, MMP14, PPIF, UBE2C, HDAC6, ABCC2, MEN1, SERPINH1, HOXA10, INPP4B, TBK1, CDC14A, ZEB1, BMP2, SDHD, TIMP2, SAMHD1, FZD7, XRCC2, GRM4, HSPG2, CRTC1, WNT4, SPRY2, MDM4, APAF1, DOCK7, NFKB1, PPARGC1A, BGLAP, SIRT1, BRPF3, PTGER4, GCM1, KPNA4, SERPINE1, MSLN, MAPK7, MAD2L1, CBX4, TRAK1, PKIA, FOXO3, PIK3CB, BIRC5, CCL20, CCNJ, WNT7A, HNF4G, HDAC8, ANG, TET3, TDG, LPL, MAP3K10, TET2, ZAP70, SOX9, LRP1, ARHGEF2, CHRM1, PON1, FOXQ1, LTF, ROBO1, BRCA1, LEF1, IGF2, SETDB1, PRKDC, DAPK2, CDK2, AURKB, ARL6IP5, KRAS, PTPN2, CCNT1, GPS1, TNS1, VAMP2, E2F1, ANAPC1, RAD21, PIAS1, TBX21, GRSF1, PIM1, RELA, E2F2, BMAL1, FGG, IGF1R, ATR, PAX8, PTK2, TRAF7, MEPE, JUN, VCAN, TWF1, ARPC5, FOXP3, ERCC2, PTTG1, RORC, TOB2, SNAI2, TIMP1, MLH1, SDCBP, PIK3CG, APOB, SUFU, KLF15, PXDN, SMAD3, NPNT, CDC34, CCND3, PLAT, INSIG1, SMAD7, FGB, ALDH5A1, NRAS, ADAM9, ARHGEF19, ITGA6, DDR1, MAPK1, SIVA1, CCR6, GATA3, BCL2L2, EP300, PTPN11, CCL22, SULT1A1, MAP2K7, DERL1, TP53, IL6, ANXA1, SOCS1, TLR2, SOX6, ATG5, RFX6, AXIN2, FEN1, ZFP42, TBXT, CNR1, DOCK5, CDC7, PTK2B, BRAP, SKP2, FASN, CIT, ZEB2, AMFR, NKD1, S100A8, YWHAG, LAMTOR5, PLK1, RICTOR, EIF3A, NUMB, FOXP1, OLFM4, STAT5B, MAP3K8, TNF, FLOT1, SCAI, UBR5, EPHA5, ILK, MAP2K1, NPC1, NABP1, TRADD, BRMS1, SLIT3, CDC27, NMI, CYP2C8, PATZ1, MYH2, SCARB1, DIMT1, TLR7, ALOX5, ITGB8, GRB10, SPRED1, TCF7L1, RAN, JAK3, AKT2, CXCL8, MAOA, RPTOR, BID, HMOX1, ANXA2, DLL1, YAP1, SMARCD1, CHUK, HLA-G, PSMD9, CCL7, VSNL1, HNRNPA1, PODXL, INPP5D, MYH9, ARF4, NLN, TFPI, BCL2L1, MEF2C, TP73, IRS2, TWIST1, NAMPT, USP14, NR1I2, IL6R, COL4A1, INPP5F, CD274, HOXB8, TNIP2, MXD1, PIAS3, STK11, SLC6A4, GREM1, GRB2, PRKCD, NKX3-1

Column: mmc5.xlsx-TotalGO-Unnamed_24
Caption: Multimedia component 5
Genes (958): ID2, CRKL, ERBB4, CDH2, INPP5F, SIX2, LPL, CSF1R, CYP2C19, PHC2, JCHAIN, RAB1B, CA2, MNT, LIMK1, YWHAZ, PLAG1, STX1A, KAT2B, JUN, NTRK2, ARL6IP5, PARD6A, ADAM9, ACVR1, NEO1, AGO4, DRD1, IL6, KDM3A, CD68, MMP24, KRAS, KIDINS220, TBX21, NFKBIA, KIF1B, FZD7, PSMD10, SMC1A, CNR1, FOXP3, MSMO1, TICAM2, GNAI2, AR, ITPR1, CHUK, IL12RB2, DAPK2, CORO1A, G3BP2, THRB, ID1, CCND3, DEFB1, MAZ, BTG2, DLL1, RAB24, PTHLH, FOXO4, MAD2L1, ZAP70, MCC, STAT5A, LGALS9, DDIT4, BCL11A, CLU, PTK2B, TRIM11, CADM1, PTPN2, GLI3, SIVA1, PRMT5, BCL2L1, DOCK5, MEF2A, RHOC, CTNND1, KSR1, HMGA1, IFNB1, EGR2, CARM1, CXCL12, IKBKE, EP300, NCAPG, ARL2, CARD11, GLUL, MAGI2, WT1, CYBB, ITGB1, COL4A2, SATB2, RAD50, ITGB8, PRKD1, RBP2, SLC31A1, IRF1, HTR2C, ZFP36, CCL2, CLCN3, CLOCK, SNAI2, COL3A1, ADAR, NFKB1, GNAI1, DVL1, PIK3CD, POSTN, AKT2, NTN4, GREM1, FBN2, PRKCZ, GRIA2, SERPINE1, GCM1, HIF1A, DHFR, EGF, MAF, SMARCC1, JAK3, MAP2K7, CDKN2B, CHGA, SRR, CEBPB, AMOT, ARPC3, TP53INP1, MAP2K1, PKD1, CLDN1, VAMP2, EI24, PTEN, SKI, CAB39, PIK3R2, GRB2, KDM4A, RERE, INHBB, MAP2K3, S100A8, IL4, WNK1, TCF3, SEL1L, NBN, KLF2, ANXA2, SFRP2, TICAM1, SRCIN1, BTRC, PPP1R13B, TCF21, HDAC2, MTOR, ERBB2, IL18, COPS5, FOXE1, TGFBR3, SOX5, RCOR1, PRKCH, TOB2, BIRC5, ATF6, TNFAIP1, SNCG, E2F3, LEFTY2, ACTG1, SALL4, RAPGEF2, ING4, MXI1, QKI, CDC25A, JPH2, PIM3, NR0B1, SLC11A2, BMP7, CBLB, SREBF1, CDK4, MAPK13, NPNT, SP1, IRF4, SMURF1, CREB1, CDKN1A, RHO, SRGAP1, ANG, TRIM32, L1CAM, EGFR, GRSF1, CCNE1, HADHB, DLC1, PSMD9, XRCC2, BCL2L2, HDAC4, SMAD4, IGFBP5, GADD45A, ITGA6, DTL, PIK3R3, CCL20, WNT10A, HOXB8, JAG1, COL1A1, PICALM, HOXC13, ANXA1, ATG5, ONECUT2, NRP2, TNFRSF11A, NOX4, EZH2, IKBKB, STC2, VLDLR, RAB10, MCL1, NR4A2, GNA13, RAC1, KDM6B, LIF, BNIP3, LDLR, FASLG, ACVR1C, HAS2, XBP1, OTUD7B, SLITRK1, PLK1, CCR1, CHEK1, RNF43, TP53, ADRB1, RAB11FIP1, SYNCRIP, MFN2, BECN1, FZD5, STUB1, KCNH1, SPHK1, NTRK3, SMO, DUSP1, REG4, SHC1, AURKB, PIK3C2B, IQGAP1, CISH, FBXW7, TSHZ3, PRKACB, TRIM71, CCN2, IL33R, FRAT1, PTTG1, HIPK1, SOX7, FBXO31, TAF5L, CHRM1, KLF4, RBBP8, RPTOR, SIRT2, MMP15, PTP4A3, PPP1CC, RORC, USP13, GSK3B, VCAN, REST, ATF4, YY1, TGFB2, RBL2, ADCY6, PPARG, PXDN, ATG12, IRF7, CAMK2D, TTK, ATG16L1, SOX2, GATA3, MYD88, JAK2, STAT1, PRKDC, LTF, JAK1, ARHGEF19, FGFR1, MAP3K9, MEF2D, FGF2, EPHA5, HMGB1, BAG1, MAP3K10, PTGS2, NR3C1, BMPR2, FGFR2, NRAS, SPRED2, RET, BCL6, HECW2, ABL2, ARHGAP26, MIF, NANOG, CCN1, CDKN1B, TPM1, FOXO3, COMMD1, PRDX1, DNM1L, ABL1, TNS1, PSMA3, HDAC9, PIK3CG, TLR4, PTCH1, PIK3R1, PTPN1, RRAS, RRAS2, CCNA2, PKN2, RELA, GLI1, PRKAA1, MYH9, GDNF, CXCR4, DKK1, DLL4, CERS2, APC, PRDX3, SULT2A1, BTG1, BNIP3L, MSH2, LRP1, CCND1, N4BP1, GMNN, COL5A2, SOD3, ATG7, RNASEL, IGF1R, TNFRSF10B, SMARCA4, ERBIN, RHEB, CLDN18, ATR, PKIA, AGO1, YAP1, TFF1, ARL5A, ETS1, ERN1, ICOSLG, GPC3, SMAD7, PDGFRB, MAP3K5, MAOA, SNAP25, PDCD4, NDRG2, MICA, PIK3CA, SAPCD2, CDKN2A, PKD2, UCP2, DOCK7, HDAC6, HRAS, MLEC, TCF7, BSG, NEDD4L, RICTOR, SFPQ, SERPINB9, CTHRC1, EFNA3, PCNA, MAPK14, RHOA, SOX6, GIT1, NODAL, TLR3, NID1, PSME3, SDCBP, ESR1, SPRY2, ARHGDIB, XRCC5, SFRP1, SLC22A3, LOXL4, MAP3K8, TGFB1, DOCK1, IGF1, ATXN1, TGFBR1, FGG, DUSP10, STMN1, FGF8, TAF9B, PSAP, IRAK1, MDM4, IL13, NPAT, NOS3, SETDB1, TAB3, BIK, SCARB1, SNX19, HNRNPA1, TAX1BP1, CBX7, CDK8, MMP7, SOCS1, VPS4B, PDGFRA, EYA1, PIK3C2A, MALT1, HMGB2, PIK3CB, ACVR1B, ITCH, FADD, FOXG1, NFATC3, BAX, TP73, KDR, ANK3, KLF15, PDGFC, BACH1, FOXA1, PKNOX1, SGPP2, IL10, YWHAG, LHCGR, CACNA1C, VEGFA, MEN1, MBD2, PKP4, NR4A3, ITIH5, APOC3, THBS1, TNFSF10, MYL9, CENPF, MEOX2, DNMT1, CDC40, MLH1, BCL10, BDNF, PDHA1, FGF7, PLAT, MTSS1, CCNB1, EPHA2, OLFM4, SDC4, CEACAM6, S100B, LOX, DAB2, LDOC1, RABEP1, CD44, MCM8, TNFRSF12A, RAB23, CASR, CPT1A, CD24, IRS1, TRAF3, P2RX5, IFNG, WNT7A, TFPI, IRF5, LGR4, NEDD9, NOTCH2, APAF1, PPIF, CACNB3, LAMC1, PRKAB1, SRC, SLC6A4, IL17A, EIF4G1, FGA, HUWE1, HOXA5, EXOSC2, TXN2, WNT1, FOXN3, CCR6, HNRNPU, PAX6, UBR5, CSF1, SET, PCK1, DDR1, NKX3-1, CCDC88A, TBK1, ZFPM2, BMP6, PTPN11, CHD9, TYMS, PDGFB, IL34, PRKG1, SETD2, NCOR1, BMP2, GAPDH, FZD6, SAP30L, AKT1, IRS2, TTF1, DOCK4, TFPI2, METTL3, H2AX, KCNH2, MITF, NOD2, SGPL1, CREB5, GPNMB, TP53BP2, HES1, MAPK3, TRADD, CXCL10, MZF1, ABCC2, VEGFC, STAT3, BCL2L11, TNF, TWIST1, ETS2, FOXO1, CD40, FXN, TGFA, IGF2, PDGFA, NLRC5, DAPK3, RAF1, ERCC8, CDK1, HSPA1B, CCL5, EED, CASP8, ABCG2, TFEB, UGT2B15, VPS35L, SOCS6, PRKCE, CCNA1, GJA1, IDH1, PITX1, NR1H3, PEBP1, SUZ12, TP63, BID, CD151, AXIN2, SNCA, HSD17B1, TAF10, IL12A, BCL2, HMGXB4, RASGRP1, RAB15, SLIT3, CDC34, COL1A2, MEF2C, ILK, ARPC5, CAPNS1, FOSL1, DUSP2, TNFAIP3, LGALS1, ADAM10, TGFB3, ACTR2, FOS, ANO1, KDM2B, WNT3A, KCNN4, TIMP1, CDK6, RHOB, TNFSF12, FGFRL1, GATA6, BMP1, TNFSF13, MSH6, EHD2, CACNB2, SPRED1, AGTR1, SMAD3, PLAUR, EDN1, IL6R, YBX1, MET, PLOD3, CBR4, CAV1, S1PR1, RAP2A, MYB, RGS2, RAP1B, POU4F2, PROX1, TLR2, PAK1, ASF1B, HTR1B, NCAM1, VCL, AIP, SKP2, POLD1, STAT5B, FOXC1, TRAF6, CDH1, SOCS3, C1QTNF9, CDX2, CTNNB1, MED13, EPAS1, E2F1, JADE1, CXCL8, FMR1, STAT6, PPARGC1A, FSTL1, PRKCB, RAB13, STOML2, ARID3A, FASN, COL4A1, HBP1, MORC3, LAMP1, HPGD, CBX4, FOXP1, CDK16, ITGB3, RXRA, SLC6A3, SLC5A5, PPM1D, MAPK8, ULK1, DERL1, CRIM1, FLOT1, NMI, HMGA2, ESR2, CCND2, RASSF1, CYP19A1, XIAP, CPEB4, HDAC1, ITGA9, MTA1, SIRT6, PTPRO, RAN, SOCS4, TAB1, HIPK3, NFYC, SPI1, SOD1, MMP3, IL11, TAB2, YES1, KIT, RASA1, MAPK1, CCNG2, LASP1, NOTCH1, ARHGEF2, LOXL2, JARID2, PRKAR1A, HIF1AN, SYK, FBN1, CDC42, CTNNBIP1, UBE2N, MTDH, OXTR, MAPK7, FURIN, HSPG2, IGFBP3, ICAM1, TJP1, TACSTD2, SNAI1, ZFP42, PAK2, ABCA1, MPPED2, TIMP2, GSTP1, HOXA10, ROCK1, PGR, NF1, SRF, CYP7A1, APOE, CYP2U1, LRP6, MMP9, ARIH2, INPP5J, CD93, ATM, BMPR1A, PDLIM7, SMAD2, NFKBIB, PIM1, ERCC2, TERF1, RIN2, VAV3, AHR, MASTL, BCL2L10, GABARAPL1, DAXX, TNIP2, POLE3, WASF3, MECP2, IFNAR1, NFIB, TIMP3, CCL1, MDM2, RB1, ZNRF3, CTBP1, RUNX1, TRAF2, PPARA, TNFSF13B, SRSF1, SOD2, RORA, RAB5B, PRKCD, LAMTOR5, FKBP1B, HOXA1, ARF4, MTA2, ACTB, BTK, SOX9, NUMB, PADI2, RARB, DNAJA4, HOXB3, NAV3, WNT4, S100A9, SPARC, DNMT3B, FGFR3, ZEB2, SHANK2, AGO2, COPS6, KLHL20, TBC1D14, LLGL1, TRAF7, PRDM1, CDK2, ERBB3, TRIB3, HNF4A, BRCA1, APP, ACLY, NOTCH3, PODXL, PTK2, IL1B, SYT1, MYCN, TUSC2, TSG101, VIM, CASP3, MMP14, MYC, NR1H4, HIF3A, APOB, HLA-G, EEF1A2, TSPYL2, AKT3, PROP1, P4HB, TOPORS, SOX4, BRPF3, NKIRAS2, PPP2R1B, HOXA9, TGFBR2, SLC7A5, APOA5, MAP3K7, SUFU, PMEPA1, EEF2K, MAP4K3, CDC27, RPS6KB1, ALOX5, AXL, MMP2, BIRC7, GNAI3, CPEB3, INSIG1, SIRT1, HMOX1, HOXB5, RPL11, REV1, HMGCR, PIAS1, CCL7, BRMS1, FCGR2B, USP14, PON1, MECOM, BRCA2, RAB5A, LEF1, NASP

Column: mmc5.xlsx-TotalGO-Unnamed_25
Caption: Multimedia component 5
Genes (948): GJA1, ALCAM, MDM4, PICALM, IL6, MAP3K10, DEFB4B, GDF5, CDK2, MMP15, HOXB7, LGALS9, TRAF6, TLR3, OTUD7B, PRKAA1, CREBZF, CDK1, DNAJB11, ACTR2, JARID2, SOCS2, AIP, SOCS6, FOXF2, GSE1, GLUL, RELA, KLHL20, MMP24, BMP6, DMD, PTPRD, VAC14, GNG13, LEFTY2, COL4A1, RAPGEF2, GNAI1, TERT, IRF4, KCNH1, MEOX2, MIF, SLIT3, RRAS, LOXL4, RBBP8, ZEB1, CTNNB1, BRCA1, PON1, TICAM2, MAPK3, SKP2, CEP41, CLDN1, EED, IGF1R, MAP3K1, NRAS, YES1, BCL2L1, CACNA1C, TFPI2, VPS18, CLTC, CCL7, HAL, RAP1B, CCNE2, BAMBI, MNT, NCKAP1, RARB, PPARGC1A, CXCL8, COMMD1, TAB2, HOXB5, TNFSF13B, ZFP36, ACVR1, PROS1, BMPR2, HIF1A, TP63, CXCL2, GNAI2, YY1, SOCS4, NR1H4, LDLR, KRAS, PHLPP1, BDNF, EPHA5, TOPORS, MRE11, INSIG1, SDC4, SLC2A4, COXFA4, ARIH2, RGS2, TERF1, PPIF, PDGFB, TCL1A, AKT3, FEN1, RXRA, CSF1, RORC, BCL2L10, CAV1, ZFPM2, CASP8, S100A8, NR1H3, PIK3C2B, FGG, NKD1, TTK, AKT2, NDST1, IDH1, CCND2, ROS1, BMPR1B, HNF4A, SIRPA, NEO1, NMI, POLD1, ATF3, SATB1, VPS35L, RHOA, CDKN2B, ITGA9, VLDLR, TFRC, CDK8, NFKB1, RAP2A, PROP1, CCNT1, KAT2B, TP53INP1, KDM4A, UBE2I, ANXA1, MYC, RUNX2, OXTR, SLCO1B1, RICTOR, TPM1, YOD1, ARF4, POR, PPARA, INPP5J, RAB5A, INPP5D, ERN1, TNFSF13, ITGB3, HDAC6, RAB11FIP2, RECK, JAZF1, PEBP1, TWIST1, CCND3, PTPRO, TAF10, SPRED2, XBP1, FAS, NCOA3, SUFU, MAD2L1, HIF3A, PCBP2, FGFR2, BASP1, TICAM1, MITF, CTBP1, IRS2, SIRT2, AGO2, EGF, STOML2, NTRK2, BGLAP, CASP3, FBXW7, TRIM24, RORA, SDCBP, GREM1, CCL2, SIRT1, CBX4, BTG2, TCF21, CXCR2, CCNT2, RAC1, PDGFRB, NR4A2, ERBB3, STIM1, NLRC5, KCNH2, CYBB, TBK1, IQGAP1, JAG1, PIK3CA, PCK1, EDN1, DICER1, TSPYL2, EFNA3, ATG7, RAD51, FUT4, MYH9, PRPS1, UBE2N, PIM1, GPS1, FGB, GAPDH, PITX1, ARNT, RDX, NOTCH2, SOX6, SERPINB9, PXDN, PDGFA, FRAT1, CDK16, IRAK1, WNT10A, PRKCE, ITGA6, JADE1, APOB, NKX3-1, TP73, KDM2B, RUNX3, CYP7B1, NANOG, ELAVL1, TGIF2, MYB, CCNL1, PIK3R3, RAB27A, PPP1CC, JAK1, TGFB3, FOXO3, ITGB8, RAB13, SPRY2, SOD2, GABARAPL1, LIN28A, LTF, MYH2, VCL, PPP1R13B, ROBO1, CNR1, DLL4, E2F1, MET, CD151, RET, P4HB, ING5, PLAT, ARHGEF2, ZIC3, CACNB2, DAXX, CRIM1, MAP3K8, CYP19A1, MSI2, MDM2, DIMT1, MMP7, BCL9, NTRK3, TGFB2, CCNE1, EP300, HTR2C, MAGI2, SLC6A3, STAT6, PPP2R1B, ANAPC1, SEMA4D, TRAF2, SECISBP2, RAD21, TP53, MMP2, ADAR, TYMS, HPSE, CHRM1, AGO4, MAGEA2, JCHAIN, PTGS2, ANXA2, FOXP1, PBX3, DOCK4, ROCK1, PTTG1, DERL1, MAPK8, COL1A1, CCND1, PTK2B, SP1, PTPRF, KDR, CCL5, PIK3R1, JUND, ILF3, E2F5, STAT3, ABCB1, TCF3, NR3C1, RAB24, PODXL, TRAPPC2, LIMK1, ACKR3, RUNX1, CCNG2, MAZ, DKK1, TSG101, PKNOX1, BBC3, DNMT1, MSH2, IGFBP3, APOA5, CDKN2A, EGFR, FOXP3, IL33R, NPC1, MAPK13, ATG4B, IGF2BP1, CD44, GLI3, CDH1, NFYC, MFN2, WNT4, DND1, MYADM, TLR7, BMF, SFRP2, PDCD4, WNT1, CDC7, CEBPB, HDAC1, CAMK2D, FMR1, CALCR, CDKN1B, L1CAM, COL3A1, SERPINH1, STX1A, FOS, EZH2, FOXC1, PSMD10, CD274, HMGB2, TGFBI, MAP4K3, NRF1, MEN1, HAS2, PAX6, SPARC, PTK2, UBA7, IFIT2, POU4F2, MED13, SOD1, SCO2, DVL1, IRF5, RDH10, DDIT4, MALT1, STUB1, ATG5, LZTS1, VEGFA, NF1, DOCK5, NCOA1, AMFR, G6PC1, S1PR1, HK2, PPP1R10, ETS2, STC2, HMGCR, ACLY, METTL3, ADAM10, MAPK7, SPI1, ZAP70, ELF4, TP53BP2, RPS6KB1, IL4, ITPR1, FGF8, NOX4, SH3GL2, TUSC2, YWHAZ, CTNNBIP1, IL12A, ACTG1, CHUK, FADD, ADCY9, ANK2, PAK2, E2F3, HLA-G, NFAT5, AHR, TJP1, GATA3, GLI1, CCNA2, FASLG, TAB1, CLCN3, RPL11, PAK1, PARD6A, CHGA, UBQLN1, PRKCB, CDH2, ITGB1, ATP5F1B, NODAL, USP13, FOSL1, CLU, FZD5, PKD1, VMP1, ZEB2, TRIM71, SYNCRIP, MMP3, CPT1A, KIT, PRKACB, PPP2R5E, HDAC4, THBS1, STAT5A, ARHGDIB, PGR, HES1, LPL, BIRC7, IL1B, CACNB3, SRSF11, PLK1, CXCR6, LRP1, SRSF1, HOXA5, KLF2, PKD2, CASR, HELLS, NOTCH1, SH3PXD2A, DGUOK, CAMK2G, SOX4, DAB2, GPC3, CXCL12, PBX1, MAP2K3, SOCS1, BAX, ESR1, MASTL, CDK4, HPGD, USF2, VPS4B, TGFB1, MTA1, SERPINE1, MLH1, EPHA2, KDM5B, TXNIP, CD24, CCL1, NPAT, MZF1, SMAD4, CPEB2, ARPC3, IL10, GADD45A, PIAS1, NR5A2, CLOCK, HDAC2, PTPN1, STAT1, MRPS27, FZD3, GNA13, FZD7, IL13, DEFB4A, TET1, MTPN, BCL6, TRIM8, GRB10, CBX7, SAMHD1, MGMT, PER1, NBN, MICA, GDNF, ABL2, STK11, ENG, NARS1, FRZB, DLL1, SFRP1, FOXA1, TIAM1, AXL, SCARB1, ERBB4, PDHA1, RAB23, SLC39A8, SALL4, TNFAIP1, DNMT3B, RASA1, ABL1, AMOT, TLR4, SNX19, BCL10, SLC33A1, SPAG9, WNT7A, ATM, ITCH, TGFBR3, IFNAR1, SIVA1, FBXO31, GMNN, MMP1, KIF26B, PGRMC1, HOXA1, ANK3, NTN4, STAT5B, CERS2, RTN4, MEF2C, BCL2, OTUB1, LRP6, KLF4, COL4A2, QKI, IGF2BP2, TRIB3, ERBIN, CYP2J2, BMAL1, ARID4B, NOD2, APP, DRD1, TBX21, COL1A2, ANG, GFRA3, SOX9, SOX2, SMO, VAMP2, CCL20, CARD11, CHEK1, GPC5, SIRT6, ARID2, CDH5, SMAD2, GSTP1, CTHRC1, PCNA, IRF7, PRKDC, FGFR1, GRIA2, USP14, HOXA10, SLC7A5, HDAC9, UBE2C, RASSF2, BNIP3L, IL18, ACTB, PRDX3, NKIRAS2, HSPA4, IGF1, RBL2, HNRNPU, ARL2, AGO1, SHC1, TGFBR2, PRKCZ, HNRNPA1, SYCP1, MAP2K7, H2AX, PIK3C2A, MYCN, BACE1, LOX, NEDD4L, SMAD7, PTCH1, MMP14, SDC1, MUC1, PMEPA1, ING4, FGF2, BNIP3, UBR5, NFATC3, NPNT, PTEN, PLOD3, SYK, ETS1, JAK2, CCR6, MSLN, FBN1, PRKCD, CDK6, CASP8AP2, ABCG2, TSHZ3, COPS8, SRF, ARL6IP5, TBPL1, TNIP2, IFI27, AURKB, FOXE1, COTL1, YBX1, BUB1, NFKBIB, APC, SPP1, SOX7, DLC1, PTBP3, SPRY1, KCNN4, CKAP5, EIF4G1, HDGF, PLS1, SETDB1, MAPK14, PKIA, FURIN, PRKD1, RAB18, TBXA2R, TACC3, HIPK1, IL12RB2, IL13RA1, MLEC, MTOR, GPD1, CREB1, LGR4, LEF1, TGFA, FZD6, NCOR2, HNRNPD, CDC42, SMAD3, DNM1L, MAP3K7, PSMA3, ANAPC16, MCM2, FOXO1, REST, TBXT, DNMT3A, MBD2, SPRED1, PDGFRA, HMGB1, EGLN1, TRADD, MSH6, TIMP3, TAB3, PTPN2, VAV3, IRF9, CAB39, BRCA2, MTDH, SNAP25, JAK3, TIMP1, PROX1, KIDINS220, PSME3, SH2B1, PDCD10, CORO1A, KLB, TNFSF10, NEFL, FCGR2B, PTPN14, RHEB, PPARG, JUN, DOCK7, TLR2, PEA15, PIK3R2, DTL, FBN2, HSPA8, IFNG, BTG1, ALK, ABCA1, HRAS, PRKAR1A, IL17RB, EEF2K, GATA6, PTX3, BMP7, PIKFYVE, ARHGEF19, MECP2, CXCL10, DDAH1, MEIS1, EIF2S1, HOXA7, MYO1D, SNAI1, PSMD9, NFKBIA, SET, ARID1A, BIRC5, OSBPL6, WNT3A, CENPF, GSK3B, TXN2, ERBB2, KRT5, VHL, IKBKB, MYLIP, GNAI3, SRC, EEF1A2, CD40, CARM1, MMP9, GPD1L, IRF1, TACSTD2, KIF23, LIF, YWHAG, LGALS1, ESRRA, ARL5A, LAMP1, OLR1, INPP5F, ITGA5, IKBKE, SYT1, ICAM1, AKT1, SMC1A, CCNB1, ID2, MAPK1, RASSF1, ID1, CLDN18, RHOB, CDKN1A, HDAC8, PAX8, CYP2U1, CHD4, FLOT1, FGA, ATG12, FKBP1B, NCOR1, RAF1, SNCA, IL17A, UBE2A, GRB2, SLITRK1, BCL2L2, RB1, ASF1B, BID, LIN7C, EPAS1, SNX6, BTRC, DKK2, VDAC1, NR4A3, PIK3CB, EGR2, DUSP1, FGF7, RASGRP1, XRCC5, CCN1, LAMC2, CD226, MAP3K5, IRS1, MAGEA3, TNF, S100A9, NR2E1, RASAL2, NFIA, INHBB, CEMIP, BMP2, COL10A1, CCL22, DOCK1, TRPS1, PRDX1, ADCY6, FASTK, BMPR1A, CDC34, NOS3, CCNA1, RNF123, APOE, ERCC2, CBL, SIX2, APOC3, BIK, VSNL1, HMOX1, PTPN11, TGFBR1, RAB1B, SPRY3, MAP2K1, ATR, BCL2L11, ATG4D, SMURF1, HMGA2
